Gene lists read by software from the paper's tables and supplementary files (Rummagene). Names were converted to human gene symbols, whatever the organism studied; row order is not kept.

Genes (12): VEGFA, IL6, CXCL10, IL4, IL7, CCL2, IL10, IL5, IL3, IL15, IL13, IL2
Column: v1.xml-Table_2-Cytokine

Paper: PMC5731241
